Paper: PMC5882913
Gene lists read by software from the paper's tables and supplementary files (Rummagene). Names were converted to human gene symbols, whatever the organism studied; row order is not kept.

Column: 41598_2018_23740_MOESM1_ESM.xlsx-rtPCR_raw-run03
Caption: Dataset 1
Genes (36): ELSPBP1, C6orf47, PLEKHM1, C7, DIO2, CLIC1, F3, F9, C5, PRB3, F12, F2, NDUFA2, C6, MSH5, DIO3, ATP5PF, C2, F7, F5, GPANK1, C12orf57, F11, CENPX, ENPP3, C3, USE1, MAB21L3, F10, ACKR2, C4A, C9, ARHGEF15, BAG6, UBA7, F8
